Paper: PMC7765588
Gene lists read by software from the paper's tables and supplementary files (Rummagene). Names were converted to human gene symbols, whatever the organism studied; row order is not kept.

Column: brainsci-10-00993.nxml--Unnamed_0
Genes (5): DCDC2, DNAAF4, GRIN2B, KIAA0319, ROBO1
